Paper: PMC11140026
Source: Rummagene, which extracts columns of genes from supplementary tables. Genes are given as human symbols even where the study used another organism, and not in the table's order.

Column: fgene-15-1382103.nxml-TABLE_2-Candidate_genes
Genes (27): CPNE7, IGSF9B, DKK3, CDHR3, NRSN1, GFRA2, CABCOCO1, SHROOM3, CDH4, ECHDC3, GALNT15, MAGI2, ODF1, NPAS3, RBM38, ATXN7L3, COL11A2, FSTL4, LRBA, PPCDC, MYBPC1, AKR1B1, UGT1A1, ZNF100, SLC24A2, MB21D2, ASTN2
